Paper: PMC11698900
Gene lists read by software from the paper's tables and supplementary files (Rummagene). Names were converted to human gene symbols, whatever the organism studied; row order is not kept.

Column: 41598_2024_83281_MOESM1_ESM.pdf-3-Unnamed_0
Genes (45): AMPH, AQP4, ARHGAP23, ARPP21, B4GALNT4, B4GAT1, C9, CALB2, CCK, CD200, CD99L2, CDH8, CGREF1, CHIT1, CHL1, CLSTN1, CLSTN3, CNDP1, CNTN1, CPNE6, DACT3, DDAH1, DMTN, DOCK10, GAP43, GFAP, HEPN1, IGLON5, ITIH1, LHPP, LINGO1, LY6H, MACIR, MAP1B, MAP7, MARCKSL1, MBP, MOG, NCAN, NECAB2, NEFM, NPM2, NPTX2, NPTXR, NRCAM

Column: 41598_2024_83281_MOESM1_ESM.pdf-4-Unnamed_0
Genes (24): NRGN, NRXN3, NT5E, OMG, PAM, PCSK1N, PDYN, PEBP1, PTPRN2, QDPR, RPH3A, RTN4R, SCG3, SERPINA3, SNCB, SPECC1, STMN3, SYT11, TARDBP, TESPA1, TFRC, TMEM132D, TXNDC17, VGF

Column: 41598_2024_83281_MOESM1_ESM.pdf-6-ALS
Genes (10): AMPH, LINGO1, MAP1B, MARCKSL1, NEFM, NPTX2, PCSK1N, PDYN, PTPRN2, SNCB

Column: 41598_2024_83281_MOESM1_ESM.pdf-6-CBS
Genes (10): AMPH, CCK, GAP43, LHPP, LINGO1, MARCKSL1, NEFM, PCSK1N, PDYN, PTPRN2

Column: 41598_2024_83281_MOESM1_ESM.pdf-6-PPA
Genes (10): AMPH, CCK, GAP43, LINGO1, MAP1B, MARCKSL1, NEFM, PCSK1N, PDYN, PTPRN2

Column: 41598_2024_83281_MOESM1_ESM.pdf-6-PSP
Genes (10): AMPH, CALB2, CCK, GAP43, LINGO1, MARCKSL1, NEFM, PCSK1N, PDYN, PTPRN2

Column: 41598_2024_83281_MOESM1_ESM.pdf-6-bvFTD
Genes (10): AMPH, CCK, GAP43, LINGO1, MAP1B, MARCKSL1, PCSK1N, PDYN, PTPRN2, QDPR
